Paper: PMC3413102
Source: Rummagene, which extracts columns of genes from supplementary tables. Genes are given as human symbols even where the study used another organism, and not in the table's order.

Column: gks283.nxml--TF_model_1
Caption: the different TF models. For each model, we selected the top five principal components (**Table 2**)  Results of the PCA analysis. For each TF model, we selected the five best features according to Weka PCA analysisHIF1P53SP1STAT1TBPFis ChIP-chip
Genes (5): HIF1A, SP1, STAT1, TBP, TP53
